Paper: PMC11831233 (part 4 of 20)
Gene lists read by software from the paper's tables and supplementary files (Rummagene). Names were converted to human gene symbols, whatever the organism studied; row order is not kept.

Column: NIHMS2052781-supplement-4.xlsx-LNCaP_10kb_944_DOWN_in_CPSF1sh-Unnamed_6
Genes (873): C19orf18, NIT2, NECAB3, PPDPF, NFE2L1, ZFP14, TMEM131L, TRIP4, KLK4, TSTD1, AGPAT5, PHF5A, NAXE, ANXA9, AKT1S1, CATSPERH, PIN1, BTN3A2, CIDEB, POLDIP3, DDX18, ECD, CHP1, ZNF253, TMEM169, CAMTA2, MSS51, FSIP1, PRR11, TRIM7, DEF8, LEPROTL1, MCTP2, VWA5B2, P4HTM, TMA16, RBM41, DAGLB, SLC35G6, PPP4R3B, ZNF169, GPR32, RAD17, KCNT2, PGGHG, MORN3, GPR21, ZNF221, NMB, PROSER1, PUS10, C5AR2, CLDN7, DNAAF4, RNASE1, KMT2C, FHOD1, SRCIN1, TCF3, PCSK6, BDP1, TIPIN, DMRTC1B, SPG21, ZNF484, OTUB2, METTL6, C15orf40, RGS7, OPLAH, ZDHHC21, PHACTR4, GNGT1, FOXRED2, CHD3, DPM1, LRRC7, ERCC6L2, OR51E2, SPTBN2, CNPY3, KCTD13, MEX3D, TICAM1, ADGRG6, SSRP1, DNAJC5, MMP16, ZNF586, COA8, NRK, SPTLC1, P4HA2, HINT3, SNAP23, UQCR11, LRRC8E, UBE2I, AMOTL2, TUBGCP4, UPK3B, N4BP3, MOAP1, RELL2, IKZF3, TBX1, GPR161, SAXO5, ZNF524, SAR1A, TLL1, MSTO1, KCNAB3, SOCS7, CIART, TIA1, ATP5MG, OR2B11, WNT8B, UGDH, APBB3, PITX1, DCAF4L1, ANTXRL, VIPR1, GAREM2, MICALL1, ZMYND10, GTF2B, TRPM4, FOXK1, WDR74, PRMT5, MTF2, PRSS54, DDX50, NPIPA5, TREML4, ZNF385C, DNAJC14, ZDHHC20, GRK6, IDUA, CEP89, TMEM63A, NOL3, PTPRCAP, MIB1, SNX33, REEP5, CTCFL, SPATA32, NAGA, HNRNPR, ZSCAN22, ZSCAN23, MAN2C1, LRRC57, ATR, ZNF66, MAGEB2, DHRS13, PPP2CA, FBP2, FAM227A, PPP1R1B, EIF2AK4, AARS2, S100A1, ARMC5, TLCD2, RBMXL1, SAMD15, ZNF841, USP3, TBL1Y, MAB21L3, MUC12, TC2N, ENDOU, PKIB, VHLL, DRG1, MSH3, H3C13, POSTN, CCNH, FOXH1, PLVAP, GPRIN2, TMED10, NECAP2, AIRE, S1PR2, ATF7IP, SS18L2, RBMS2, STX17, EHF, DCST1, SUMO4, BPIFC, ZNF552, ACSM3, ZNF506, SLC49A3, MSL1, TEAD4, VPS45, BEND6, POLA2, CTBP1, DDX59, ODF2, ATP13A1, METTL22, C2orf42, ECT2, AKR7A3, SDHC, ACOT11, TMIGD2, PPP1R14B, LSR, SENP3, ALDH3B1, KLHL22, DOT1L, GRID2IP, NT5DC1, CRYZL1, RPL26L1, TAS2R43, IER3IP1, SLX1A, PRDX3, PLBD2, ZSCAN2, TMEM245, RRP7A, SNRPD3, GPR142, CNOT1, DHRS4L2, RIC1, TPD52L2, HNRNPU, ZNF551, TMSB10, BCKDHB, ZNF562, HMGA1, RNF139, CRNN, ANXA4, ASPHD1, C3AR1, GPR27, ZNF765, EIF2B4, GTSE1, MBOAT7, RNPS1, TESK2, TEKT2, SOCS4, NDUFA7, SEZ6, SCNN1A, TMCO6, ZNF426, TSPAN31, FAM149B1, PURA, CCT6A, ARIH2, TMEM106A, PACS2, ZNF808, FBXL20, CATSPERG, CCDC163, TAS2R30, SKA2, BEND4, YJU2B, BNIP3, TEX22, DSCC1, ELMO2, IQGAP2, CHD4, PIAS2, TFDP1, CDC73, EFCAB12, ZNF530, HSF5, KANK3, MINDY2, UBAP2L, EIF4G1, AKR7A2, MNX1, AMD1, MTRES1, GPSM1, CPLX1, CLK2, MED22, TAF6L, GID8, TMEM79, EIF3CL, CFAP52, OTULIN, MINDY1, HGS, ARSG, SEMA3D, TAS2R31, TMEM234, FMNL3, CENPK, CWF19L2, SERINC1, KLF4, HOXC13, TVP23B, FUT7, PPP3CB, CRYBG3, GGT6, GNA11, CIAO1, TLCD3B, VPS9D1, LIG3, PPP2R2D, SIRT5, TM7SF3, ENO2, LDLRAD3, APOF, FBF1, ATG10, C10orf62, CPAMD8, ROBO3, OFD1, PDIA5, SEC24C, PABPC5, UTS2R, TM4SF19, NME1, CLN6, CABP4, STH, MEST, ZNF624, IGF2R, OCLN, GPN3, CENPM, ZNF264, POLR2E, PMS2, SLC9A1, NKD1, ZNF589, EIF2B3, BORCS5, FHIP1A, CCDC34, DDHD1, KIF24, HEATR5B, RPS2, CKLF, SLITRK3, DARS2, PLGLB2, KPNA6, TCEANC, NPC1L1, ARHGEF16, PEX11G, ALG3, RAD51D, TNFRSF13C, MRPS18B, SUMO3, CKS1B, DDX6, MAPK13, ASL, GBP2, CIMIP2A, DNMT3A, RNASEH1, CX3CR1, PKMYT1, ACBD7, MRTO4, OR52E6, CYSLTR1, ZNF417, ERLIN2, AP1G2, CCDC40, D2HGDH, SCAMP5, MAP2K5, BRCA1, RPL13A, BRD8, MLLT11, PPP6C, ZSCAN5A, BORCS6, TRIM74, STPG3, ANKRD36, RELT, PFAS, MPV17L2, ENTPD7, TIPRL, LRP8, MGMT, MTARC2, RBM4B, PRKACB, RNF4, NTAN1, RTKN, ZBTB26, POLR1F, TDRP, CSF3R, TAS2R19, RNF223, GINS2, ZCCHC10, ZNF891, ROPN1, GLUD2, KIF2C, GTPBP1, ZBED5, UNC13A, TSHZ2, WNK1, CLTB, PYCR3, SNX19, NUMBL, CPLANE2, IER3, AP3D1, GINM1, INVS, GBA1, NEBL, PHOSPHO2, MRGBP, CRB3, HORMAD1, POLR2D, FABP12, RBM4, XKR8, YIPF2, PHF12, CCDC183, VSIG10, GPR173, RELB, ANGEL1, CACNA1C, PTPN6, SLC34A1, UGGT1, FKBPL, AXIN1, RSPRY1, SLC34A2, FAM170B, XAB2, CYP2C19, EXOSC10, ANKRD9, TMEM129, GK5, PPP2R5D, CABLES2, TTC39A, SF3A1, SFXN4, PAOX, HASPIN, SCN1B, TAS2R20, ZBTB7A, CARS1, IDH2, MICAL1, EMG1, SRL, SLX1B, ABCG1, RNF167, ASB6, C2CD4D, MIGA1, TANC1, TMEM8B, RASA4, TTYH3, ZNF345, HRC, ANKRD13D, TMUB2, WFDC11, NOX4, TLR1, CBY3, SLC7A7, FUOM, HDAC3, OAZ1, GRK1, CWC25, NSUN6, APPBP2, RPL10, SMARCC2, PLIN3, ATF5, EIF3C, MMP19, HDAC9, RNPEP, TP53RK, NPIPA7, BROX, SIM2, PGBD4, NKX2-8, CNTNAP2, DGAT1, ZNF160, PAN2, GATC, TNPO3, PHKG2, TIMM23B, LDLRAD1, CAMKK2, ZNF852, CCL7, AMPD1, ZNF415, FGD6, ZNF114, CRAMP1, NDOR1, FBXW10B, ASIC1, FADS1, MAVS, CD4, RAI2, KLHDC3, HILPDA, ZFP62, CD52, ERBB3, TAS2R46, ZNF878, MTA2, APOOL, ZNF573, ZNF543, BOK, CCP110, CHFR, TRMT2B, RILPL1, BEST4, FMO5, SNRPC, IL1RAPL1, PRCD, ADGRL1, PYDC1, FBXW10, C19orf67, RNASET2, SLC45A3, NADK, LRRC75B, MRE11, ZNF529, AGPAT3, ABCG4, SLC16A5, H2AZ1, MED26, ARPC1A, MS4A3, TPPP, WDR31, CLDND2, TMEM205, MYO1E, CKS2, TMEM185B, MOK, LZTR1, RAB3IL1, SLC35F3, RNF130, ADGRA2, CDH26, NUDT16, CENATAC, MRPL2, MIF4GD, SFMBT1, DDA1, SPRING1, HSD17B14, GOLGA6L10, SCNN1G, LRRN4CL, TRPT1, CTC1, TMEM45B, THAP8, TMEM141, PRRG2, UXT, SDC1, INTS12, RETSAT, TRIM60, ARPC3, PEX10, TRIM73, RUSF1, CHD8, INCA1, HHIPL2, C1orf141, SMARCAD1, DYNLT5, CTNS, OR10G3, MPI, MXI1, IL24, ARF1, FASTKD5, PCSK4, TUT4, RDH11, AIFM3, NARS2, LIMS3, FMNL1, TTC39B, PRIM1, ZNF460, PIK3CB, GPR18, OST4, LZTS3, RNASE6, NPIPA2, POMK, TNS4, CCR10, TRIP6, ZNF705A, BET1L, TNRC18, GOSR2, TOM1L2, PRMT9, CUL7, TADA3, RRM2, LHPP, SNAPC3, SMCO3, MGAT4B, CD300A, RAB3GAP2, COL23A1, CBX2, KMT2D, METTL27, FYTTD1, ABHD14A, ZNF491, ZNF766, KCTD18, GRIN1, ATP2C2, ZNF263, PROM2, LSM10, MRRF, ARHGEF15, PTGR2, GRK2, KCNH6, PANK4, OR6K3, HS3ST1, SBF1, ANP32D, DEPTOR, SLC16A7, GDPGP1, ULBP3, CERS4, PRKACA, ZNF880, ACSF2, RBM6, SLC22A7, LRRC37A3, ENTREP3, TAF1L, SPPL2A, MEI1, SRSF1, BAIAP2, IDH3B, STYXL1, ITGB3BP, UBL5, CDKL3, PIGU, NOL8, VMA12, LRFN1, GNA12, BCL2, MPZL2, ZBTB20, BCL7C, NIPSNAP1, KIAA0753, TRIM56, ADD1, PTPN7, CDR2L, DRC3, MRPL30, COQ8B, FCHSD1, HEATR1, CSNK1G1, SLC25A30, EMC10, GLT8D1, CNBD1, SIX1, P4HA1, RASA4B, ACOX1, EIF3D, FANCG, EXOSC2, KDM5A, GLA, CRELD1, MELTF, CYP2E1, PDXDC1, CBLC, BSDC1, SPNS1, MED25, POLR2J3, ARPC4, RAB19, SS18L1, TERF1, NRSN2, PURB, CPSF6, VARS2, NEURL2, ALG12, FGD1, ZNF837, PHLDB2, TMC6, SRRM2, NLRP2, FBLIM1, TPD52L3, CADM4, ZBTB12, NBPF14, WDR89, DHRS4, OR52E8, ZMYM1, PPARA, TKTL1, CORO7, CREB3L4, POLR3C, RGPD4, MT2A, VAMP4, TP53I3, DPP9, ALG10, DNAJC6, PPFIA3, PTRH1, B4GALT2, CYBC1, RCCD1, RILPL2, FBL, DET1, CDH15, OSBP2, CYGB, UGT2B15, GLG1, EVA1B, CDKN2D, ZMAT1, SYNJ2BP, ZBTB22, SCD, RPH3AL, GIT1, CDKN1B, TRABD, KLC2, NAALADL2, NCAPG2, NUP210L, VPS16, ERCC1, DRC10, FAM162A, SHLD3, ABRAXAS1, UEVLD, RANBP10, VHL, OVOL2, ENOSF1, ZNF554, GNAI2, DNASE1L1, UBE2Z, SLC67A2, MOB3C, FUBP1, CFL1, VDAC1

Column: NIHMS2052781-supplement-4.xlsx-LNCaP95_Intron_1352_UPinCPSF1sh-Unnamed_6
Genes (1276): PWWP3B, KCNH8, ACOXL, ABHD5, RPL37A, CALCB, ZC4H2, RBBP8, ACAP3, ERICH6, NEXN, TMEM161B, PARD3B, RERG, SMKR1, PLA1A, USP49, ZCCHC24, ZNF345, ZBED5, BBS9, ACTR6, DGKH, MS4A13, RXYLT1, PAQR3, FAM120C, RFPL2, BRIP1, ARHGAP32, MRPS30, WDR62, SCUBE2, CRPPA, CKMT1B, NADSYN1, SLC19A1, TCHP, TRIM44, UTP4, SLC25A13, CELF6, SUMF1, MRPL19, HELLS, HNF4G, EFCAB6, ATP5IF1, DDX59, ABCD2, AKAP6, IGSF1, XKR4, CDH12, POLN, TRMT9B, GYPB, INPP4B, CCDC60, SYNPR, TIAM2, THEM6, MAML2, ZHX3, MORC4, ZNF346, DOK6, NFKBIZ, MACROD2, IQCN, PSMB5, RSPH10B2, SLC22A24, ZNF569, MNS1, FN1, NSL1, PHF3, RBMS3, TEKT1, KIF2A, LRP8, MUC20, BET1, EIF2B5, UNC13C, RPS10-NUDT3, ADGRV1, LAT2, NACC2, KLHL5, HPRT1, CAMKMT, AEBP2, SPEF2, GALNT1, ITIH6, LANCL2, ANKRD30A, LNP1, COLQ, PTCH2, KATNAL2, MAP3K13, GNB5, RAB40A, CGGBP1, FAM194C, FANCC, H4C15, LRRC69, NUP42, JKAMP, ZNF407, SLC36A4, CCDC91, HDAC8, FANCA, CAPN3, NBPF6, DHCR7, RPH3AL, ST8SIA5, TEAD1, SLC39A10, RAD52, CFAP43, PBX1, TRPC6, CD247, POLR2E, GRK5, MRC1, PHACTR2, JAG1, GRIK2, ATP10D, PACRGL, PILRA, LAMC3, KYNU, CHFR, CHST9, ACAA1, PTPRK, RASIP1, DPH5, SLC45A2, KCNH5, PLPPR1, RABGAP1L, HVCN1, CMTM7, VOPP1, SLC39A11, EPHB1, NFIA, ANKMY1, DPY19L2, AOAH, STK33, DISC1, C19orf38, TIPIN, THSD7B, IQCJ-SCHIP1, TTC23L, SDAD1, NOS1AP, TSHZ2, CCDC30, DAZAP2, VPS13A, SRFBP1, CNIH3, THRB, H2AZ2, PPP2R3A, COX7B2, RPS3, ZDHHC8, ATP2B1, ERI2, CCSER2, PLGLB1, TXK, C2orf69, HAVCR2, ADK, HCLS1, H4C14, TRIM4, SLC9C2, NOSTRIN, IDS, GALNT7, FAM110B, HMGN5, RB1, TRANK1, SRGAP3, RCAN2, MITD1, NAV2, POLR3C, OXCT1, GTF2IRD2, DAPL1, DENND2A, RAPGEFL1, RNF150, ZNF585B, TLL1, PTPN22, GLI3, IL4I1, IL1RAPL2, RPP30, NRXN3, TANGO6, ABCB5, TOX3, GCFC2, CDK14, SLCO2A1, CDHR2, LRIG3, PTAFR, TRMT44, GRM1, TAX1BP1, BANK1, ASCC3, STK32B, CLNS1A, C2orf15, SP110, ZNF69, POLQ, CEP152, CPNE3, ULK4, SSR1, TACR3, MFSD1, SLC2A13, SLC44A5, RAD18, PPM1H, EEF1AKMT1, TTC27, SOX7, SLC35D4, MAPK10, IL40, ZNF827, LRRK2, KIAA0753, ADAM32, PYY, PRKCE, SMARCD3, ARHGEF2, FXN, FAT1, ABCC2, PPP1R9A, PDE4D, AFG1L, TMPRSS5, CERS6, PLD5, SEC11C, GMDS, PNPLA1, ATP5MG, DNAH6, UQCC5, KCNS3, SUGCT, PCBD1, STARD13, FAM111B, SLC35E3, SLC25A17, MTMR8, TPRG1, GABRG3, RMDN2, NRCAM, CORIN, DLD, REDIC1, RFX8, TRPS1, DHRS4L2, DCC, GRIP1, WWOX, HSF5, CDCA7, MKRN3, ACP3, FER1L6, LRRC41, GULP1, METTL25, DYNC1I1, ACADM, LOXHD1, MAGI2, SLC6A1, PRPF40B, C17orf75, AUTS2, GLIS3, TMEM184C, LMNTD1, RASGEF1C, NCKAP5, PSMA1, E2F3, PRKG2, NDUFC2-KCTD14, HIVEP3, NFIB, HSD17B4, HIRA, LONRF2, MAPKBP1, PIP5KL1, ALPK3, STPG2, ESR2, DPYD, WDR88, TTC13, AGBL3, WASF1, CDKL2, ZNF775, DNAH7, DTL, PSG8, CFAP44, CSTF3, GRK4, HS3ST4, JRKL, ARK2C, IMPA1, SLC28A1, CEP112, CHD7, C1S, APBB2, CAD, BAAT, RARB, SIPA1L1, TAFA2, WFDC3, MGST1, SSR3, NAA15, SPIDR, SPDYA, PCSK6, PMPCB, CMYA5, SCAPER, BTBD16, RANBP17, CDK12, IMPG2, PIWIL2, DAPK2, ZNF546, RADIL, MAOA, LDAH, SSUH2, TSPAN7, CDH20, DNAJC6, LIMK2, LY96, CEP126, CRADD, APLF, CLYBL, RNLS, E2F1, JPH1, MARCHF3, RALGPS1, CFAP210, HDDC2, PEX5, DNAJC9, RUNX1, CHRM3, ARL15, DNAI3, UBE2U, SMG7, PSTK, MTERF4, AFF2, CPT1C, PRKG1, LNX1, MCF2, GNL3L, CROCC, CGREF1, RRM2, SIVA1, SLC9C1, CCSER1, ANTXR1, CFAP54, SPMIP6, DNAI7, TMEM41A, PLSCR2, MKNK1, RBMS1, C6orf52, CACNB2, LMO7, CPLX1, CHID1, PTH2R, TEX29, WNT2B, ATAD3C, LRBA, GALNT18, SLC39A8, LYSMD4, UQCC3, ZCWPW2, FCGBP, FBXO4, ZDHHC1, SVIP, ENOX2, DIAPH2, PPCDC, COQ8A, IRX3, SANBR, SGCD, BCL2L2-PABPN1, DLGAP2, CASP8, EFNA5, UGGT2, DNAI4, ZNF705A, CD226, TSGA10, ING5, NFKB1, PPOX, MCHR2, ABCA12, FARS2, EPS8, PHEX, PIP4K2A, FPGS, DNAH10, SLC44A3, SULT1A4, TRIM74, LRGUK, MAPK4, SDHD, RASAL2, PPP2R2B, KIAA1328, ADAM12, C1orf50, UBE2E3, DRC1, SACK1E, STX8, CNTNAP4, CADM2, CCDC102B, THOC3, HMCN1, MAGI3, PGM5, PXN, LRRC63, BRCC3, DYNLL1, SERP1, ZDHHC14, SYT1, CLMB, ATP5PD, NR6A1, KNTC1, CCNG2, LINGO2, ZNF519, ABCD3, ZNF782, PLXDC2, CHCHD6, NOC3L, XKR6, MAML3, DIO2, PPP3CB, TASP1, ANAPC10, TPRN, MMD2, CDC7, ZFP82, CCDC148, ZNF385B, VBP1, GSTCD, YAE1, TMEM132B, TCAIM, AATF, SYCP2, CPS1, GOLGA8M, GSG1L, BEGAIN, ZNF75D, STK35, ROBO2, PCNX4, ZDHHC15, SLC24A2, PCTP, RPS9, ACYP2, SEPTIN9, ZNF462, NEB, PRSS23, CLEC2D, ATRNL1, ERVMER34-1, PUM3, SUCLG2, MCUB, UPB1, NREP, RFX3, GPC6, ZSCAN5A, CATSPERE, MEIG1, MYO5A, TRIM73, PGBD1, AFG2A, WWP1, HUS1, PKIB, TRNT1, RGL1, H2BC18, ZNF91, SLC25A21, KLF13, C9orf153, TAF1D, MAF, KCNIP1, ST3GAL1, ZNF577, CCNE2, ZNF730, MCCC2, C17orf67, CDH13, IRAK2, ODAD2, ADORA1, NUCLEOLIN, KCNQ4, DPY30, MELTF, RYK, MCC, LINS1, CCDC138, CASS4, PKHD1, ZNF706, STON1-GTF2A1L, TERF2IP, AHI1, FLACC1, CDKL1, PIGZ, IL7, DDIAS, PCCB, MTARC1, PDE6G, PUS7, CHODL, DGKG, GNPDA2, TMEM116, NRG3, IQCH, NMNAT2, UTP23, ZNF596, CCDC137, RYR2, NUP210L, CTNND2, LRRC4C, GRID2, MLH1, PIGC, RALYL, KLRD1, MIGA1, COL4A6, TIMM10B, NOXRED1, STIM2, FHOD3, MIA2, RSPH10B, NRP1, ACADS, PYGM, KCNIP3, TTC14, LTBP1, PDIA5, EPB41L2, NEK10, INTS7, FBRSL1, ANKRD44, GALNT10, NOPCHAP1, ANK3, ZNF239, WDR76, FRMD3, C8orf34, CHRNA7, BMP1, ALDH1A2, SLC4A4, GLRX, SLC44A1, CFAP70, AGBL1, LRRIQ3, BLCAP, ANTXR2, TANC2, TUSC3, POLG2, ANKRD45, GRM8, PTS, SH3BGRL, WDR27, CA3, BNIP3L, KLHL23, SYNE1, C8orf44-SGK3, RBCK1, LAD1, FBXL14, C15orf40, ADAMTS12, MED4, ZNF195, DEPDC4, HLA-DMA, PNPLA8, SLC35F4, COG6, TCF4, ABCA10, TBC1D5, PHKG1, OVOL2, ANKRD20A1, ANO1, S100Z, ZNF124, COL24A1, TMEM132D, ANKAR, CCDC18, CSGALNACT1, CSPG5, MRPL33, DCBLD1, ZG16B, FANCL, MGMT, PHACTR1, MARCHF1, SLC22A10, SAMD12, CPED1, ARPC5L, ZNF709, ATP5MC2, PPP1R3F, FTSJ3, PDE1C, BRINP1, DDX56, LCP1, MAX, GGT1, BMPR1B, KLHL29, COMMD10, MSTO1, NEXMIF, THEMIS, NNMT, RPS24, AK9, ADCY1, PIK3R1, ALDH8A1, SAXO2, MMS22L, ZRANB3, MOB3A, CACNA1B, GABRR2, ISY1-RAB43, CCDC171, GPATCH2, MYBL2, TTC28, HLF, ZNF432, HMX1, DDX52, DIPK2A, MRPS22, PPP1R1C, RXRA, LZIC, LYRM4, EAF2, PON1, SPTBN1, IL1RAPL1, MYLK, PSPN, LRRTM4, MID1, ZNF208, SOX6, RNF6, COL11A1, THBS4, MRC2, FYB2, RFLNA, ZNF155, ENTREP2, DDX10, DNAH8, SH3KBP1, DSE, TONSL, SEMA6D, PKP4, KLK2, MTERF1, NPHP1, ZNF583, CATSPERT, FGF12, FRMPD3, GPR135, RPS29, SETBP1, NCAPD3, SCMH1, SNAPC5, JAZF1, ZNF800, ZNF429, ADAMTSL1, ASAP1, CRB1, AVIL, PLCXD3, RANBP3L, DCDC1, NFATC2, POLD3, ZNF331, VTI1A, NDEL1, GAB2, AVEN, AMPD2, SNURF, SDK1, SP100, PCLO, GRIN3A, APBA1, SSH2, CPNE4, SULT1A3, LAMTOR1, TTC5, PALMD, TEX22, PGCKA1, SPTLC3, FBXL13, P4HA3, MARK1, COL28A1, EIPR1, FUBP1, TMEFF2, GRK7, FANCD2, ATP8A2, CCDC149, BLM, SNRK, PPP1R42, CDKL3, CD96, DOCK8, STON2, PMFBP1, GHR, SLIRP, PSD, PTPRG, PYROXD2, DOCK2, APOLD1, ASAH2B, PDE4B, ST6GALNAC5, MICAL2, UBE2N, NDUFA10, TDRD12, TGFBR3, MAMLD1, ST7, SNRPF, ARMCX4, B4GALNT1, KRCC1, AGBL4, FAM227B, HS6ST1, GCNA, SAMD13, PLAGL1, EPN1, DPP10, TMEM117, VPS26B, MEI4, SLC9B1, ZAR1L, ADGRA3, FBXL7, ASIP, PLCB1, CLIC2, BTBD2, ARHGAP6, TRDN, SEMA3C, HBG2, ARHGAP22, WWTR1, POLR1D, ZBTB7C, ERI1, TERB1, GIPC2, ITGA9, STXBP5, MYH3, POLR3B, LARP1B, TSPAN5, PLCL2, NDUFAF6, RUNDC3B, SMIM11, DYRK4, STK3, GPR75-ASB3, E2F7, BRD10, NOVA1, NEK11, MSANTD4, EXO1, C14orf39, CYCS, TTN, HSP90B1, GYPE, RPL31, DELE1, RPL5, GLS2, NPSR1, CENPP, SPC24, ZHX2, CNTNAP2, ZNF98, CLEC2L, SLC35G1, PEX6, ARHGAP42, MZT2A, LOXL2, FSTL5, MME, RASEF, GPHN, IL12RB2, EFCAB8, RRP36, RGS5, ERC2, STRC, LARGE1, KLRG2, IMMP2L, MRPL13, SLC8A1, CYREN, CATSPERB, THADA, LDHC, ERICH2, EHMT1, STAMBP, XYLB, CLSPN, CERS3, GAS2, NDUFS3, NEK6, RWDD2B, NIBAN3, TTLL11, L3MBTL4, XDH, QRICH2, METTL6, PEBP4, SCARF2, NAA11, CD101, NGDN, ARAP2, ARSB, DRC8, OR2L13, POLA1, ZNF347, VWA8, CHAF1B, STKLD1, FREM1, ADGRG6, CNTN5, SPATS2, NEK5, CACNB4, FBXL17, NTRK2, KIAA0825, IL17RE, WDR45, RRM1, ZNF423, CHMP6, AGBL2, HIBCH, CENPA, GDAP1, SLC25A46, ROBO1, PCBD2, EBF1, MTFR1, ITGA1, CPA6, XKR9, OTOA, KRABD5, DYRK3, MSH4, BACH1, MUSK, UNC80, F8, HYDIN, CRACD, CCDC141, UBAP1L, ADAM22, EPHA6, IMP4, IL20RB, TENM2, DPH6, COL4A5, SLC4A10, SLC1A6, MYRFL, MRPS28, PRR4, TMEM232, RPS27L, SLC1A3, PTPN6, ZFX, PSTPIP2, SPAG16, NAV1, SLC13A3, FREM3, FBXO36, LRRIQ1, CENPN, MACROD1, METTL15, CNTNAP3B, DNAH14, HTR4, RIT2, SLC2A9, RORB, BCAR3, CPQ, SLC16A12, SEC14L1, GABRA3, PLEKHA4, SCG5, ZNF248, CHST11, RHOBTB3, GLYATL2, RTN1, RCL1, TRPC4, RFC3, SEMA3A, BABAM2, OARD1, GALK2, TMEM68, ASF1B, BARX2, ROR1, EFCAB12, ACTR3C, TFRC, PLCE1, VAV3, AHNAK, SNX19, SLC30A4, GPC5, PIGL, RBAK-RBAKDN, CCDC62, STAU2, HACD2, SH3RF2, SLC22A1, MCPH1, UPP2, MYO1D, CFAP141, TEX9, CACNA1C, SLC25A10, SH2D4B, PGBD5, NAIP, KHDRBS2, TBC1D32, CNTNAP3, ZNF512B, ITGA2B, FAM81A, RAD54B, ADGRF3, CLSTN2, SLC5A11, TMEM178B, PIP5K1B, LEPR, POU6F2, PIGK, PTCHD4, FOXK1, ACTG1, IGSF11, TRAPPC9, CBR4, CSRNP3, CFAP161, ERMP1, MTHFD2L, GPR137, EXOC4, EMCN, DGKI, SPAG17, FHIP2A, KIRREL3, CLDN12, PIAS1, KCNE4, PIN4, ANKRD31, CDHR3, MORN1, COA1, ZNF804B, TMED3, TSNAXIP1, ZNF35, KCNAB1, KCNH1, ZNF75A, PDZRN4, RASGRF2, MYO19, RBM4, LIPA, C19orf18, ADCY10, MBNL3, GREB1L, DNAAF4, NPC1, ZBTB1, RBKS, KLHL4, SPRN, MYH15, NAF1, PATL2, SLC25A12, CDK6, MLIP, MIPOL1, XPR1, SLC16A9, ZNF251, EFHB, MGST2, TG, TAF1, TRIM65, SUPT3H, ENSA, ELP4, CMSS1, GLYATL1, ITGA10, PRR16, NDUFB9, SLC6A11, COL19A1, TRIM69, SPECC1, GLYAT, ST3GAL3, RAPH1, DERA, TOGARAM2, RPL27A, SFXN5, WDR49, GNGT1, SERPINI1, GPR137C, GPR156, ANKDD1B, PRKD1, VWCE, PPIA, VWA3A, CDH8, EPDR1, ELAPOR1, CLTA, DNM3, ARID5B, KALRN, FMO5, BRI3, KLRG1, CCDC126, CEBPZOS, PRCC, AKNAD1, TAP2, ZNF678, ENOX1, DDR2, ZNF675, CRACR2A, PLAC8L1, ZNF586, GRM5, XXYLT1, NWD1, RIF1, KCNN2, BICD1, DNHD1, CCDC146, AMZ1, FRMPD2, EPHB2, MBNL1, CPOX, DECR1, GJB7, DYNLT2, LRP2, NECTIN3, SHC4, LRMDA, NLN, C16orf95, TRIM54, NFASC, NBEA, DYM, SDC2, CEP128, EFCAB5, CUBN, SNORC, SCARF1, SCFD2

Column: NIHMS2052781-supplement-4.xlsx-LNCaP95Intron1227_DOWNinCPSF1sh-Unnamed_6
Genes (1210): FBXO48, MRPS35, ZNF518B, FBXW7, KLHL12, POFUT4, BLTP3B, LRFN5, GAK, PGAM1, DARS1, KMT5B, NR4A1, TCEAL9, KNL1, PRPF18, WIPF2, ZNF616, HLTF, RAB18, CCT4, DLGAP5, REXO2, VPS26C, TTYH3, ZNF107, CLSTN1, TAF6L, TAF5, STK40, COPG1, DEGS1, MED30, EDRF1, TTC39B, MLXIP, EHD4, SEC24A, S100PBP, SCARB1, CCNL1, YWHAE, FBXL5, SLC25A36, PPP2R2A, PAPSS2, OGA, PKM, GDE1, COG7, SSX2, VAPA, SCD, JOSD1, WDTC1, PDP2, SEMA4B, PSMD4, MAPKAPK2, ZNF133, RCC2, PRMT5, GTF3C5, PACS2, MON2, P4HB, UBA5, KLHL7, ERBB3, TASOR, CIRSR, NPIPA5, LMTK3, METTL25B, CCS, PLOD2, TFDP1, GOLGB1, TRAPPC3, ZRANB1, HELZ, KNSTRN, SIKE1, BBS7, DOCK7, HK2, GABPA, WIPI1, PPP2R2D, SCRN3, SNX2, ZSCAN23, PLXND1, TCEAL3, SOS1, NARF, NCOA3, MTUS2, PAPOLG, SLC25A33, GPCPD1, SLC49A4, SLC7A11, ELP5, MTHFD2, SRP54, ELOVL5, DGKD, RNF10, PAG1, APPL2, HES1, WDR33, MTPAP, STX4, TAF15, TCP11L2, SETD5, RPS6KB1, ERO1A, CCDC14, USPL1, AP3S1, ZRANB2, FBXL20, RB1CC1, IFNAR1, H2BC5, RASSF3, CAPN5, PTCD3, AFF4, HSD11B2, RORC, RAB1A, TRPM8, OCLN, MPHOSPH8, YAP1, LGI4, DMPK, FAM228B, TCAF2, EHD1, CD63, RGS3, CBLB, ZMYND8, UBE2J1, TBX3, ZDHHC20, IL20RA, XPOT, ILK, PPIH, GBE1, GTF3A, MARCHF5, VPS37B, ZC3H7A, GOT1, HNRNPA3, CNBP, SLC36A1, POLR2B, MVD, CSNK1D, YIPF5, C1orf52, ANKRA2, DBF4, NIBAN2, SOCS7, CNST, NUDT12, ARID3A, WSB1, STRN3, MPC1, SCAMP2, FYB1, ME1, SSX2B, USP54, KIF3B, CLTC, SPACA9, TUFT1, LDLR, EPHA1, MTHFR, PRRC2C, DDB2, GMEB2, SF3B2, ARRB2, AASS, MRPL45, TET1, LEO1, UBR2, DSTN, CBLL1, STAT2, GLUD1, NEMF, BRWD3, C5AR1, IDNK, ECHDC2, SLC25A25, ANKRD12, SLC16A1, PHF10, ACSS2, TBC1D20, TAF11, TESK2, KCTD20, LCMT1, GDPD1, CEP43, MEAF6, GRM7, RUMY1, SPICE1, ADD1, EXPH5, SIRT2, VWA2, CDCA2, XBP1, SLC22A5, AFF1, MED23, MED19, OPHN1, NUDT4, PTP4A2, RARS1, ABHD8, SH3BP5L, CREBRF, METTL9, TACC1, PTPN12, GSTM5, CUL4B, SLC2A1, MORC3, NHLRC3, PHGDH, NFAT5, SLC3A2, HIF3A, LSG1, USO1, SLC33A1, TBC1D22B, KAT8, TNKS2, FDPS, SH3BP4, RAB10, IDI1, ZFYVE16, CTNND1, RUMY2, TSPAN17, BDP1, FASN, PEX1, ARF4, PIN1, SLTM, HIF1A, CDK13, VAMP4, ALDH6A1, KIAA0586, JMJD6, RIC1, RASA1, ERGIC2, PITPNA, RLF, ARHGAP44, CLGN, NAGLU, SF3B1, TVP23B, KMT2E, ARFGAP3, FCGR3A, CLMN, ZNFX1, SMURF2, CKAP2L, RNF11, SORBS2, TTC9C, USP40, ETV3, PCID2, NIPAL3, XIAP, SLC23A1, DDIT3, TPT1, HFM1, LGALS8, GPC2, P3H1, PRKCH, NIPSNAP1, RPAP3, GPR143, CCZ1, SPG21, DNMT3A, WDR45B, PKN2, SNRPA, RHEB, KIF2C, GOLPH3L, PROSER3, GNS, ARIH1, CNOT1, NFRKB, ATOSA, SOX4, STC2, SIX4, RECQL5, B4GALT2, RBBP6, P2RX4, SLC11A2, GTF2H1, PRRC1, NIBAN1, STARD7, COPA, DCAF8, CDC25C, ZDHHC6, TP53BP1, KAT5, CAST, GAPVD1, B3GALNT2, UGT2B28, PDXDC1, ZNF138, PIAS2, YTHDC1, AFDN, SURF4, PIF1, NNT, ARPC2, GDF15, ESRP1, WDR3, IGSF3, PUM2, UBE2D3, SRCAP, BLVRB, MGAT1, PEMT, HAX1, USP8, PGK1, AKAP9, DHX40, SCNN1B, DBF4B, PIK3C2A, BTAF1, TOP2A, ARHGAP12, CHPT1, PCMTD1, NAT9, DCAF7, GYS1, GPR107, KDM2A, ANAPC5, DIDO1, DRAM2, AKT1S1, BSDC1, ITPRID2, CDKN1A, UGT2B17, H2BC15, NADK2, USP22, FAF2, AGR2, PFKFB4, ALDH1L2, ARL8B, PXDN, BCAR1, IBTK, PTPRR, ABHD2, STIP1, TRIB2, PNISR, SPIRE1, FRY, ERGIC1, EIF2AK3, TMED10, ZNF165, SLC25A15, LONRF1, MTUS1, ZNF146, HPN, METTL23, EPC1, ZCCHC4, RAB22A, CHMP5, TDP2, VIRMA, FNBP4, PATL1, GPSM2, PCLAF, USP53, PRDX6, CEBPG, GTF2IRD1, ATG16L1, KPNA4, CPEB3, TOR1B, VEGFA, STC1, LASP1, BCL9, NFE2L1, MFN1, CMBL, TRIR, SYNCRIP, FAM13B, MIA3, BMPR1A, EEIG1, NEK2, CALCOCO1, CYP4V2, SAR1B, DZIP1L, CNOT11, IQGAP1, IDH1, PBX4, ADSS2, FAM177A1, ATP1A1, EPCAM, GALNT3, ANKRD13A, PTCH1, DNAH1, NPIPA1, EIF2S2, FAM234A, SMARCAD1, INSIG1, UTP25, BTF3L4, RAB8B, MAPK8, BLOC1S2, AMN1, SYF2, MARK3, TXNDC16, P4HA1, TEX36, KDM3A, ARRDC1, MAP3K8, MAB21L3, GRHL1, OIT3, CNNM4, HTATSF1, TACC3, FXR1, STT3A, ANAPC7, SDCBP, SBF2, CEP89, GOLGA5, COG1, SUGP2, RCOR3, HMMR, DNAJC21, CTR9, OSBP, CDCA8, ABHD17C, TMF1, ATP7A, KDM4B, UGT2B11, RNMT, PLAAT3, BRAT1, PSME4, GARRE1, NIPBL, CYTH3, LIMA1, WWC1, WDR37, KLK4, SLC22A23, CUL7, ERBIN, MYO6, RIPK2, PRPF38B, INTS10, HIPK3, PPP1CB, AP2S1, STAT1, UFL1, TPX2, RESF1, DSP, RALBP1, SAV1, CAB39L, ANAPC16, CRAT, BTN2A2, RAB5A, SIRT1, HACL1, PRKAR1A, C1orf21, FDFT1, LAMC1, GOLT1B, MED18, TARS1, RPS6KA4, EDEM2, ZNF862, WASHC4, SORCS2, ESYT2, TNS4, PUS7L, BIRC5, FBXL22, DENND4C, TES, MAPK6, BIRC2, RPL34, TM9SF2, ZER1, ZNF461, TIMM8A, DUSP10, AMD1, TRIM13, ARCN1, ASS1, RBL2, ABAT, CALCOCO2, SRP9, ANPEP, CDK1, UGDH, TOGARAM1, NAA20, CNOT7, ZNF143, ADAM9, KIFC1, CERS4, IPO13, TXNL1, DVL2, PSEN1, KDM5B, LIPH, WDR26, CAPN7, BAG6, BCAS4, ENO1, PRPF6, DESI2, NUP133, TRA2B, YY1AP1, WRNIP1, ZBTB44, SHCBP1, BEND7, JUP, ACBD3, TXNDC15, UBA6, WDFY2, OGT, LUC7L, EXOSC5, AAK1, ALKBH1, RBM39, PKD1, FAM53C, NBEAL1, RIN2, ARRDC3, PTPRF, MMUT, UBXN7, SEC61A1, NUCB1, FLOT1, TOX4, ADD3, BCAP29, PHRF1, PPP1R10, VDAC3, RUMY4, MFHAS1, ANKRD11, TIPRL, NAAA, KIF4A, SLC25A23, HID1, HPS5, PDK3, MRM3, ZFAND1, HNRNPR, MINDY2, GOLGA6L10, CALU, SEC16A, SCAMP1, AHCYL1, SUN1, RECK, ABCB9, AMZ2, CCDC159, ASAH1, NDFIP1, PRSS27, ANKEF1, SLC12A7, TRPM4, MPZL1, KCNC4, WSB2, AMPD3, DIP2B, TATDN3, MYSM1, EAPP, PRKAG2, HYCC2, BROX, DHX30, USP3, HAPSTR1, PLEKHH3, ATG4B, NUDT15, PIK3CB, MED17, LSM7, NIF3L1, MCUR1, ZBTB11, RER1, EHF, GOT2, METTL4, RTN3, FN3K, MAU2, CAPZA2, GCDH, PPM1D, HSPA9, NCAPD2, FADS3, TRA2A, TARDBP, SNAPC3, MSMO1, EPRS1, TGM3, RRN3, PLPBP, CRYBG2, NUDT2, UBE2I, KHDC4, NDE1, MEF2D, KIF9, TRIP11, RAPGEF2, IST1, PCF11, CTTNBP2NL, SPPL2A, TRUB1, FADS2, ALKBH5, DPM1, SETX, PRPF8, C20orf96, CPSF6, SKIL, ARL6IP6, DAPK3, AURKA, PPP2R1A, NDUFS2, RAB31, GMEB1, MAPKAPK3, KCNQ5, CASP3, TRMT11, TTC6, UBE2B, USP33, DLG4, BCL6, RAB30, ACER2, DOP1B, DNM2, GRB7, CENPE, SLFN12L, NUMB, CBS, PCIF1, OTULIN, EEPD1, UBE2R2, ACVR1B, MARCHF7, TTF1, GMCL1, CCNG1, NUP43, PVR, ZNF337, BKGD, ZFC3H1, CHMP4C, COQ8B, TNFRSF10B, STX5, CEP44, DEAF1, LEMD3, NUDCD2, SREBF2, ACO2, RAD17, NECAP2, RNF41, PECR, PKHD1L1, TFPI, AKIRIN2, RSBN1, MRPL23, SESN2, VPS26A, FMNL2, TRNAU1AP, RETSAT, LSR, PCM1, FHDC1, NBR1, TRIP10, SLC39A6, RPUSD2, WNK3, PHF7, TMEM168, NAMPT, STXBP6, TOM1L2, PDCD10, GFPT1, NECTIN2, SCNN1G, DDX27, CCDC186, ZNF821, SEL1L, MCFD2, PPP1R11, RSPRY1, SAT1, SERINC2, SYNRG, ZNF14, UPF3A, SIK3, KCMF1, MDM2, SULT2B1, KYAT1, CCNL2, SLFN5, LCORL, ZNF207, MRPS31, MRPS11, NUP160, TMEM63A, MTCH1, LSM1, TMEM59, SLC25A37, CTTN, METTL3, GDAP2, ATXN3, BICRA, NQO1, SGO2, PPFIBP1, GOLGA3, HPGD, PGPEP1, SYAP1, SLC25A29, BICDL2, NOM1, MIS18BP1, TMPRSS2, GID8, DNASE1, UNC45A, ATXN2L, CNIH1, TMEM184A, NOTCH2, SEC23IP, XPO1, CARS1, SUN2, MAPK1IP1L, POGZ, COG3, SQSTM1, SLC38A2, XTBD1, KLK3, CZIB, SORT1, SLBP, FKBP10, CHKA, TAPBP, HPS3, ZKSCAN1, ZFAND6, VMP1, CASC3, RBM48, TRIM27, HS2ST1, SBK1, DHRS3, TMC4, RETREG1, CETN2, LRIG1, DCP1A, BCL2L1, ITGA6, PSAT1, BCLAF1, TMEM41B, SLC35E2B, FBXO28, HEXD, GLA, LARS1, CASD1, FGFR1OP2, YPEL1, CTNNA3, SGTA, PSRC1, LDB3, MTR, CEP20, SEC23A, YIPF2, CKAP2, TULP3, PRDM4, CAMSAP2, FAM3A, KCND3, INTS6, ENDOV, NPIPA7, CDV3, KDM7A, SLC35H1, EEF1A1, MBIP, NAPA, CA12, MDC1, RHPN2, RBM47, FNIP2, DNAJB1, STX3, EIF2AK1, CHAMP1, SYT14, GAS2L3, ZNF627, GGPS1, UGP2, PDE11A, CDC42EP4, ATP6V0E1, CREB3L2, AKAP3, PHLPP2, GPBP1L1, RAB40C, CCND1, TNFRSF1A, SRSF11, UGT2B7, MAP7D1, PNCK, AK4, RNF19A, FAM114A1, AADAT, APBA3, YTHDF2, MINPP1, MBP, SPRING1, KMT2A, TPR, PLEKHM1, PGRMC2, UBN1, RNF8, C9orf72, MEX3D, LRRC42, MARF1, WDR48, ZYG11B, PRADC1, HMGCS1, ASMTL, ETFDH, KNOP1, BCL10, KIAA0232, JMY, RBPMS, TEFM, CNOT6, PRPF3, GNPTAB, TSACC, ASNS, RILPL2, SBNO1, NMRK1, ACADSB, UNKL, ATP5PO, DDX6, ERO1B, EMC2, FOXRED1, PSMD8, SSR2, RTCB, H2AC6, WDSUB1, TALDO1, DNAJB6, GPI, RNF126, ABCC4, PLD3, EGFR, RAP1B, RAB11FIP1, SMAD4, ESYT1, CNDP2, IFRD1, UBA3, ECD, MOCOS, KCTD21, CMC2, GOLGA8A, TBC1D15, NPIPA8, EFCAB3, CEP95, SUCO, EZR, TUT7, POLR2A, NHSL3, ACBD4, ESCO1, LIMCH1, BZW2, MBTPS1, RIMKLA, AKNA, TESMIN, SH3GL1, PPP1R3B, APPL1, YME1L1, CCZ1B, SLC35B3, TMEM39A, CABIN1, MCM3AP, RIMOC1, POFUT3, P2RY14, HPS1, TUBD1, GNPNAT1, CLCN3, YARS1, RAB21, BAIAP2, TBC1D8B, KIF20A, PIP5K1A, LRSAM1, UBTD2, PARD6B, IRF6, TRAF3IP2, CCDC38, BACE2, TARS3, TBC1D23, EGF, KIF14, GMFG, ATP1B3, SKP1, SMIM14, ZNF292, MZF1, ZNF844, SLC9D1, SPON2, GCC2, ASPM, CBX4, OXSM, ATXN1, SEC24D, LRRFIP2, IFT27, GRIA3, RSPH3, TGFBR1, MROH1, FAM162A, ACSL1, UBAP1, PPM1G, CC2D1A, SCNN1A, SLC7A1, GNB1, GOSR1, FDX1, ROR2, KHDRBS1, DNAAF8, IREB2, CLINT1, PIP4P2, PIGG, SULT1C2, PROSER2, BRD4, ATG2A, GLG1, ETFRF1, SARAF, CAND1, PHYH, BCAS2, DET1, MAN2B1, HOOK3, NET1, ATAT1, NPLOC4, INTS6L, LAMA1, CCDC183, SLC17A5, ZNF26, THNSL2, CDKN3, ZNF217, PSKH1, SLC39A9, MMD, APAF1, TLE3, RMND5A, SPAG9, SRD5A1, FAM193A, SUZ12, RNF167, ZSWIM4, BNIP3, ZCCHC17, TM9SF3, GPBP1, ZBTB21, TMEM254, AGO4, DNAJC27, CSNK1A1, MORF4L2, TUBE1, GEMIN8, SNX1, NR1D2, UBQLN1, MOB2, ZDHHC4, ELP2, PTTG1IP, BPNT1, PRXL2C, CDH1, BCCIP, MAP3K9, RAD23A, CXADR, PRPF39, CAPN2, SIPA1L2, LDAF1, CCDC6, LIFR, AGPAT5, RBPJ, PIK3CD, UIMC1, SMAD9, MICALL1, CREB3L1, SNX9, MARCHF6, ZNF84, FHIP1A

Column: NIHMS2052781-supplement-4.xlsx-LNCaP95_CDS_275_UP_inCPSF1sh-Unnamed_6
Genes (271): DNAJC2, CSTF3, ENOX2, NOP56, CEP85L, SYCP2, GNL3L, RGPD4, DDX52, UPF3A, NOC3L, RRP15, MSL3, HNRNPM, GRK4, DHX9, ZC4H2, EIF3A, PRDM4, NEXN, NOP14, NRP1, DENND1B, ZFR, LRRCC1, NEXMIF, PCF11, MAGI3, RBM28, ZC3H8, NEB, TAF3, PIK3R1, STIM2, KRCC1, ST7L, KRI1, CMSS1, IRX3, PPM1G, PPP1R9A, RBM19, CHAF1A, NSUN2, MYBBP1A, RPS6KA5, THAP12, RXYLT1, MYO10, POLR1D, FAM161A, NUFIP1, RGPD2, SPA17, LSG1, ANK3, CFAP44, METTL8, RBM17, GCFC2, MAP7D2, RNPC3, HNRNPU, PLCB1, PARD3, EHBP1, DDX23, RANBP2, CDC6, TMEM131L, CHRNA5, RGPD1, NCAPH, TTF2, PAPOLA, FSAF1, RGPD3, NETO2, RBBP8, PARD3B, RANBP1, CFAP69, IQCE, SLC25A24, PTPN2, EXTL2, NOL10, CACNA1D, FAM50A, PARP9, CCDC137, PDCD11, MIPOL1, GLIPR1L2, ANKRD17, PKNOX1, RGPD5, BRCA2, PAK1IP1, SNRPD1, CEP126, GCNA, MSH6, ZMPSTE24, ZBED11, SDAD1, CHD7, ARID5B, MAP4K4, MDN1, NBPF8, PHACTR2, RGPD6, HSPH1, RYR2, CBX3, RPGR, TASOR2, PDAP1, ZNF800, CCDC62, CCDC7, CLSPN, ITSN1, TRMT10C, EPHA10, DYNC2I1, WDR33, N4BP2L2, FAIM, EZH2, AHI1, POP1, CCT6A, MAK16, ATP2B1, NPIPB15, PMS1, HNRNPAB, SLC12A2, CWC15, FGF7, NEBL, DNAJC7, GART, IFT54, BICD1, SCLT1, ST7, REV3L, KCNN2, HERC2, NRIP1, SP110, CBX5, TCOF1, OTUD7B, GBP1, FTSJ3, MAP1B, RRP1B, CDK19, SP100, MAPKAP1, PIK3R3, ZBTB40, FAT1, FAM111B, CHORDC1, NUCLEOLIN, STIP1, LRRIQ1, SFPQ, ZNF677, CDC42BPA, PLXND1, TXNIP, MCM3, ZNF106, CMYA5, NFATC2IP, POLR1G, DZIP3, DSEL, CNTLN, DNAAF4, HNRNPDL, SEC11C, HUWE1, CEP135, PCLO, DKC1, GPATCH4, POLD3, MAP7D3, SLF2, FBXO9, DUT, ING3, PINX1, ZNF35, DST, UTP14A, ZMAT1, DDX46, JPH1, TFAM, GULP1, PWWP3B, TCHP, MCM10, SLTM, CCT5, HELLS, INO80, TAF1B, CEP112, GALNT1, LTV1, ZNF267, FAM32A, UGT2B15, PUS7L, LYAR, SPEF2, CCDC18, ZNF326, KIF27, EPHB2, CEP162, SRPK1, GOLIM4, HMGN5, BAZ1A, EWSR1, LRP8, DNMT1, NOL8, NBEA, LMO7, CFAP53, TEX9, UGGT2, PHF14, SACS, ANKRD36, SDCCAG8, LAD1, NBPF14, ZCWPW1, RGPD8, POLA1, ARHGAP29, IFRD2, NBPF1, CDKL3, CFAP70, LYST, ITPR2, UBXN2A, ANKRD18A, HMGB3, DNAJA1, TMEM131, NEK1, MYO5C, EIF5, NIFK, DDX1, TRIP11, SMARCB1
